Paper: PMC11684028
Source: Rummagene, which extracts columns of genes from supplementary tables. Genes are given as human symbols even where the study used another organism, and not in the table's order.

Column: ci4c00890_si_008.xlsx-Table-S3-Kinase
Genes (28): AKT1, AURKA, BMX, BTK, CDK12, CDK2, CDK7, EGFR, EPHB1, EPHB3, ERBB4, FGFR1, FGFR2, FGFR4, FLT3, GSK3B, ITK, JAK3, KIT, MAP2K1, MAP2K7, MAPK1, MAPK10, MAPK3, NEK2, PDPK1, RPS6KA3, SRC

Column: ci4c00890_si_008.xlsx-Table-S5-Alias_Name
Genes (159): AAK1, ACTR2, ARAF, BLK, BMP2K, BMX, BRAF, BTK, BUB1B, CDK10, CDK5, CDK9, CDKL1, CDKL2, CDKL3, CDKL4, CDKL5, CHEK1, CHEK2, CIT, CSF1R, CSNK1G2, EGFR, EIF2AK1, EIF2AK2, EIF2AK3, EIF2AK4, ERN1, FGFR1, FGFR2, FGFR3, FGFR4, FGR, FLT1, FLT3, FLT4, GAK, GCK, GRK4, GRK5, GRK6, GSK3A, GSK3B, GUCY2C, GUCY2D, GUCY2F, HUNK, IRAK1, ITK, JAK3, KDR, KIT, KSR1, KSR2, LATS1, LATS2, LIMK1, LMTK1, LMTK2, LMTK3, MAP2K1, MAP2K2, MAP2K3, MAP2K4, MAP2K5, MAP2K6, MAP2K7, MAP3K1, MAP3K13, MAP3K20, MAP3K4, MAP4K1, MAP4K4, MAP4K5, MAPK10, MAPK8, MAPK9, MAPKAPK2, MAPKAPK3, MAPKAPK5, MAST1, MAST2, MAST3, MAST4, MELK, MET, MINK1, MKNK1, MKNK2, MLKL, MOK, MST1, MST1R, MYLK2, MYO3A, MYO3B, MYT1, NEK1, NEK10, NEK11, NEK2, NEK3, NEK4, NEK5, NEK9, NLK, NPR1, NPR2, NRK, PAK4, PAK5, PAK6, PBK, PDIK1L, PKD1, PKD2, PLK1, PLK2, PLK3, PLK4, PRKG1, PRKG2, PTK2, RAF1, ROR2, RPS6KA1, RPS6KA3, RPS6KA4, RPS6KA5, RPS6KA6, RPS6KB2, SLK, SNRK, SPEG, SRC, STK10, STK11, STK3, STK32A, STK32B, STK32C, STK33, STK35, STYK1, TAOK2, TBCK, TBK1, TEC, TLK1, TLK2, TNIK, TNK1, TTK, TXK, ULK1, ULK2, ULK3, VRK1, ZAP70

Column: ci4c00890_si_008.xlsx-Table-S5-Manning_Name
Genes (155): AAK1, ACTR2, ARAF, BLK, BMP2K, BMX, BRAF, BTK, BUB1B, CDK10, CDK5, CDK9, CDKL1, CDKL2, CDKL3, CDKL4, CDKL5, CHEK1, CHEK2, CIT, CSF1R, CSNK1G2, EGFR, EIF2AK1, EIF2AK2, EIF2AK3, EIF2AK4, ERN1, FGFR1, FGFR2, FGFR3, FGFR4, FGR, FLT1, FLT3, FLT4, GAK, GCK, GRK4, GRK5, GRK6, GSK3A, GSK3B, GUCY2C, GUCY2D, GUCY2F, HUNK, IRAK1, ITK, JAK3, KDR, KIT, KSR1, KSR2, LATS1, LATS2, LIMK1, LMTK1, LMTK2, LMTK3, MAP2K1, MAP2K2, MAP2K3, MAP2K4, MAP2K5, MAP2K6, MAP2K7, MAP3K1, MAP3K13, MAP3K20, MAP3K4, MAP4K1, MAP4K5, MAPK10, MAPK8, MAPK9, MAPKAPK2, MAPKAPK3, MAPKAPK5, MAST1, MAST2, MAST3, MAST4, MELK, MET, MKNK1, MKNK2, MLKL, MOK, MST1, MST1R, MYLK2, MYO3A, MYO3B, MYT1, NEK1, NEK10, NEK11, NEK2, NEK3, NEK4, NEK5, NEK9, NLK, NPR1, NPR2, PAK4, PAK5, PAK6, PBK, PDIK1L, PKD1, PKD2, PLK1, PLK2, PLK3, PLK4, PRKG1, PRKG2, PTK2, RAF1, ROR2, RPS6KA2, RPS6KA3, RPS6KA4, RPS6KA5, RPS6KA6, RPS6KB2, SLK, SNRK, SPEG, SRC, STK10, STK11, STK3, STK32A, STK32B, STK32C, STK33, STK35, STYK1, TAOK2, TBCK, TBK1, TEC, TLK1, TLK2, TNK1, TTK, TXK, ULK1, ULK2, ULK3, VRK1, ZAP70

Column: ci4c00890_si_008.xlsx-Table-S5-HGNC_Name
Genes (204): AAK1, ACVR2A, ACVR2B, ARAF, BLK, BMP2K, BMX, BRAF, BTK, BUB1B, CDK10, CDK5, CDK9, CDKL1, CDKL2, CDKL3, CDKL4, CDKL5, CHEK1, CHEK2, CHUK, CIT, CSF1R, CSNK1G1, CSNK1G2, CSNK1G3, EGFR, EIF2AK1, EIF2AK2, EIF2AK3, EIF2AK4, EPHA10, EPHA3, EPHA4, EPHA5, EPHA7, EPHA8, EPHB2, EPHB3, EPHB4, ERBB2, ERBB3, ERN1, ERN2, FGFR1, FGFR2, FGFR3, FGFR4, FGR, FLT1, FLT3, FLT4, GAK, GRK4, GRK5, GRK6, GRK7, GSK3A, GSK3B, GUCY2C, GUCY2D, GUCY2F, HUNK, IKBKB, IKBKE, IRAK1, ITK, JAK3, KDR, KIT, KSR1, KSR2, LATS1, LATS2, LIMK1, LMTK1, LMTK2, LMTK3, MAP2K1, MAP2K2, MAP2K3, MAP2K4, MAP2K5, MAP2K6, MAP2K7, MAP3K1, MAP3K12, MAP3K13, MAP3K14, MAP3K4, MAP3K7, MAP4K1, MAP4K2, MAP4K3, MAP4K4, MAP4K5, MAPK1, MAPK10, MAPK11, MAPK12, MAPK13, MAPK14, MAPK15, MAPK3, MAPK6, MAPK8, MAPK9, MAPKAPK2, MAPKAPK3, MAPKAPK5, MAST1, MAST2, MAST3, MAST4, MELK, MET, MINK1, MKNK1, MKNK2, MLKL, MOK, MST1R, MYLK2, MYO3A, MYO3B, NEK1, NEK10, NEK11, NEK2, NEK3, NEK4, NEK5, NEK9, NLK, NPR1, NPR2, NRK, OBSCN, PAK4, PAK5, PAK6, PBK, PDGFRA, PDGFRB, PDIK1L, PEAK1, PKMYT1, PLK1, PLK2, PLK3, PLK4, PRKD1, PRKD2, PRKD3, PRKG1, PRKG2, PRP4K, PTK2, RAF1, RNASEL, ROR2, RPS6KA1, RPS6KA3, RPS6KA4, RPS6KA5, RPS6KA6, RPS6KB2, SBK3, SLK, SNRK, SPEG, SRC, STK10, STK11, STK3, STK32A, STK32B, STK32C, STK33, STK35, STK36, STK4, STYK1, TAOK1, TAOK2, TAOK3, TBCK, TBK1, TEC, TGFBR2, TLK1, TLK2, TNIK, TNK1, TTK, TXK, ULK1, ULK2, ULK3, VRK1, WEE1, WEE2, YES1, ZAP70
